Paper: PMC7760505
Source: Rummagene, which extracts columns of genes from supplementary tables. Genes are given as human symbols even where the study used another organism, and not in the table's order.

Column: animals-10-02261.nxml--Gene_Symbol
Caption: p-value < 0.05, which are summarized after the removal of duplicates and isoforms in **Table 2**  Proteins in saliva with significantly differential abundances between healthy controls (HC) and dogs with diabetes mellitus (DM) identified using TMT-based proteomic analysisProteins down-regulated in DM when compared to HCA1BGKLK1ENO2CANF2GAPDHProteins up-regulated in DM when compared to HCMDH1IPSGTPI1TKTCALM3NME2HSPA8YWHAELCP1YWHAQCALM2S100A2MDH2CANF1FLNAGSTA4PTMAS100A11ARPC4S100A9S100A12
Genes (23): A1BG ARPC4 CALM2 CALM3 ENO2 FLNA GAPDH GSTA4 HSPA8 KLK1 LCP1 MDH1 MDH2 NME2 PTMA S100A11 S100A12 S100A2 S100A9 TKT TPI1 YWHAE YWHAQ
